Gene lists read by software from the paper's tables and supplementary files (Rummagene). Names were converted to human gene symbols, whatever the organism studied; row order is not kept.

Genes (557): PHF19, CA13, ILRUN, NT5DC1, CDYL2, OLA1, POPDC1, PWWP3B, KNSTRN, CROT, SLAIN2, HSPA12A, ERN1, RBM45, MYCBP2, SNAP91, LETM2, SMOC2, ACVR1C, MLH1, MPHOSPH10, SIRT1, BPGM, ANO6, SLC18A1, FCHSD2, EDC3, USP28, RCBTB1, CHKA, SDK1, GRXCR1, SMPX, PTPN13, SPATA6L, SLC26A2, WNK1, ATP7A, FRYL, OTUD7B, VPS26B, TBC1D4, SMOC1, TPD52, FSBP, FSIP1, NEO1, MORC4, MTCL1, CDK6, SLC2A5, AMACR, PIK3C2A, AKAP13, C1QTNF9, MKLN1, SOCS2, PEX2, LCA5, F5, ATP1A1, PARK7, CDC14B, ZNF277, RBMS1, GK5, SLC15A2, PGAP1, SASH1, ST6GAL1, AP3S1, AKAP12, MEF2C, GRB10, EFCAB12, RAB20, GMPS, PTPN9, CYTH1, COL4A2, LIN28B, SMIM3, ATP1B1, ACADM, HYLS1, CEP162, KCTD1, PMAIP1, COX17, NCAPD3, MYO7B, SAMD13, TMTC2, CEP126, CACUL1, LRRFIP2, TLL2, POPDC3, SMAD4, PANX3, CORO2A, SEC24D, ATP8B4, SNAI2, MBD2, FAM177A1, KLF5, RDH10, STXBP4, LOC102724197, AKAP7, FBXO7, ITPR3, ALPK2, MED30, ZNF516, MCUB, DUSP10, CLN5, SDCBP, PFKFB2, KLK15, SPDEF, KLHL2, PACSIN1, CA12, PIP4K2A, SNX25, FBXW2, CKS2, CPEB2, GRPR, BMPR1A, LRCH1, PIK3AP1, PITPNB, SND1, BACH2, TNFAIP8, TMEM220, RHOBTB1, TDRD7, FHDC1, SAMD8, FBN2, ADPRM, TUBA3D, SOX9, TMEM100, FBXO38, RAD54B, PHLDB2, BKGD, CDCA7L, ARCN1, BBX, RPS6KA2, SGK3, ZNRF2, MYL12A, CARMIL1, PHGR1, CHM, F2RL1, CCDC138, PACS1, AHCYL2, BEND4, PHF11, ARSG, ZSCAN12, MIS18BP1, HCRTR2, ARHGAP28, GNB4, CYP2U1, MMP28, RNF14, ENDOD1, TTN, TRAPPC11, SNRPN, GRHL1, SYT6, NDUFC1, EGLN1, WASHC3, LIPG, UBE2G1, SLC45A1, ZNF350, RTCB, CREB3L2, AFF3, THRAP3, FKBP5, SWT1, PRKAA2, CEP128, ARHGAP26, LOX, AVEN, USP54, MAP1B, SYNE1, C1orf87, MSMO1, TIGD6, POLI, SLC26A5, MED17, DCUN1D1, ADAMTS15, ZMAT4, RGMB, RRAS2, AK9, CAPZB, LONRF2, SASH3, ALDH1A3, WDR37, RAB6C, LRRC63, MICOS10-NBL1, PRKCA, BDH2, DISP1, CENPC, ZNF331, RFESD, RIC8B, DSE, TG, USP47, RAVER2, CNTN3, AASS, PPP6R3, EFCAB7, PPP1CB, ATRNL1, ZNF184, ZNF217, PDE8B, SEPTIN2, USP33, PLOD2, GJA3, CEP295, PDE7A, SETDB2-PHF11, CRADD, PHACTR4, NOTCH2, DNASE2B, CBLL1, SLC16A6, MAST4, RDX, ADAMTS8, LMO7, C22orf42, KRT72, ABCC1, FOXO3, SSX2IP, MRPS28, RFPL2, CRY2, PARVA, CDC7, SLC7A11, PACSIN2, CENPN, AUTS2, LDLRAD4, ATP7B, ELK4, ZNF341, GPR161, SGK1, COL12A1, PDK4, B2M, PDZRN3, MICOS10, SLC26A3, ZNF765, MYOF, KCTD3, AK4, CMC2, FOXO1, INSYN2B, TRIM24, DYNC1I1, CTBS, ZNF589, RALGPS2, COX7A2L, FAT2, SPATA13, CCDC141, ZC3H14, ZNF432, SRRM1, SCAND3, AMOTL1, CEP44, KCNJ15, B4GALT1, LECT2, ADO, RALBP1, PTPRM, JAM3, TRMT1L, PPM1H, MCEE, GREB1, ITGA9, GTF2H2C_2, IFRD1, BPIFC, NFXL1, SEC24B, LRRK1, DLGAP1, STEAP1B, CXADR, ZDHHC9, KDM6A, SIN3A, BBIP1, ZNF189, RBM20, PCTP, TBC1D8, DOCK5, NOCT, OMA1, MAP2, CFAP20, SETBP1, ZNF770, LRCH2, EYA1, NUFIP1, PIGP, CCN4, PDS5B, KIAA1549, SEC14L2, POP1, GLIS3, LONRF1, SLC22A23, AMMECR1, DNM1L, WIPI1, CRISP1, NBL1, HEMK2, DCST2, KLHL36, CDH12, PDK3, AP1B1, SPATA9, USH2A, NAT1, ANKMY2, IL20RA, DGKE, FGFR1, PRELID2, SLITRK3, SPECC1, DLG2, NAA16, KDM7A, LONP2, SH3GL3, AFF4, PDCD4, ABCD3, GCLC, IMPG1, SYNJ1, TGS1, CLDN8, C9orf72, METAP1D, FRK, AKT3, SMIM15, SCGN, EIF2AK4, EGFR, SNTB2, GDPD5, P2RX4, THOC5, HMGA2, MIGA1, ARMC12, SLITRK6, EVI5, TRIO, FAM13A, DLX1, LCLAT1, MTRF1, KIF22, ZFX, TMEM150C, ZBP1, SMOX, HERC5, COMMD1, TRAF1, F3, SLC25A13, GATM, CNTNAP3, ABL1, DOCK4, STARD13, ELMO1, ZC3HAV1, INTS12, KCNJ6, CYP1A1, IQCB1, ANTXR2, COBL, KAT2B, TEX15, MICAL2, ASGR1, SPATA1, DUSP19, AP2B1, WWC2, EDEM1, GRHL2, C2orf76, HERC3, ST18, PMS1, SELENOP, FAM13C, PRKCI, NUDT9, STAU2, CD160, HSF2, CHRNA2, SLC5A1, NAP1L4, AP1S3, YWHAQ, FAM153A, ADAM32, RPL7, SEC14L1, LAMC1, GABPB1, SLC7A2, RNF115, MRPL44, SSR3, TOPAZ1, ENAH, PXN, ELF2, THYN1, LRRC1, GABRA1, NEBL, OSBPL6, KANSL1L, JADE1, HS3ST1, ATP1A2, TUSC3, FMR1, ELOVL5, AGR2, GAB1, ZBTB20, LCOR, MARCHF3, ZNF614, JAZF1, COL17A1, PRKAR2B, WASHC2A, OTULINL, CRYBG3, CITED2, MPHOSPH9, NCKAP1, OTULIN, SLC38A9, ATOH8, MME, TTC3, HLCS, GBF1, C1orf116, ADGRG2, C4orf51, SHROOM3, ILDR1, NOTCH2NLA, PLPP6, TEX10, GALNT1, LPAR3, TBC1D22B, CLDN14, PPP2CB, DERA, MYLK4, SUCO, EEF1AKMT1, HSD17B4, GNAQ, MYO16, GOLGB1, ZNF638, TTC8, WASHC2C, VEPH1, SAP30, OFD1, CCDC152, ICA1L, IGSF3, SECISBP2L, C5, PLXNA2, PCNX1, SAMD12, FGD4, OCRL, SV2B, GTF3C6, EAF2, PLB1, VCL, ANXA2, TPM1, MMAA, TIPARP
Column: Supplemental_Table_S4.xlsx-Sheet1-Gene_Name

Genes (654): PUS3, AZI2, TRPM8, RAP1A, MIER1, ABCB4, ABCC11, MTHFS, KCNN2, HS3ST4, ARHGAP17, SEC22C, WHAMM, TRIM61, CSK, MTX2, RAB4A, EYA1, ASCC3, DLG2, ZNF18, RAMAC, CDO1, WDFY3, AGPAT5, LAMA1, ELOVL7, IRS1, ROR1, POTEB3, MINDY4, FNBP1L, SLC2A3, ZBTB10, SLF2, SRFBP1, ARID2, CCDC6, RUNX1, PIAS1, ZNF608, CRADD, ECI2, ENTREP1, SLC41A2, CPE, HCLS1, CCDC85A, MAST4, B4GALNT3, TMEM100, ADAM9, GPRIN3, SAMD12, DNAH11, NFIA, GRIK2, FZD5, ZNF616, ELOVL2, LYPLAL1, ANKDD1A, MAP2K6, PDK3, MOSMO, ROS1, SPIRE1, PNN, PICALM, TEAD1, VPS36, MAOA, SRD5A1, GPR137C, NFKBIA, PHYHIPL, TBCEL, RECK, SLC36A1, PM20D1, RHAG, ZBTB8B, MARCKS, SYCP2L, PALM2AKAP2, CRPPA, CD38, SLC25A26, FSTL1, PMEPA1, HOMER2, SNTG2, ZNF287, CACNA2D1, ST3GAL1, ZNF611, ZNF761, ODC1, FBXO8, CEP89, HMGXB3, CDK1, CRISP3, MTM1, DNAH7, TMEM169, FHIP2A, COL4A5, KYAT3, CAMK2D, KLK2, STARD13, RNF150, ABHD2, LIFR, TMEM170B, PPP1R2, TRANK1, RYR3, SORD, IL18R1, DCAF6, CWC22, SLC12A2, PRKACB, SLC13A1, RALY, NEDD4L, DPH6, CAST, NDUFA5, ITPR2, CADPS2, ACP4, AMMECR1, LGR5, DCBLD1, ST6GAL2, SLC35F2, MAK, PTPRJ, CRYL1, TLR3, LIMS3, PTH2R, CNTNAP3B, SMS, SLC41A1, VEPH1, ANK3, SLC38A1, BCL6, RFC3, IREB2, BTAF1, PKP2, AK9, ACTA2, LGALS3, NECTIN3, ARMC3, IGFBP1, UBN2, CSMD2, STEAP2, RAPGEF5, ITIH5, RFX6, FAM149A, KCNMA1, WNT7B, TM9SF3, GSPT1, SLC22A3, ASRGL1, ZDHHC13, CFAP57, PIGY, CSNK1A1, IL31RA, BMPR1B, LIMS4, JPH1, ADARB2, PDLIM5, GOLPH3, TMEM164, HOMER1, DBI, ARHGAP6, FBXO42, DISC1, HDAC9, NSMCE4A, NKX3-1, LAMB1, ANGPT1, MAP4K5, RNF103, AKAP7, ADAMTS5, HPGD, ZNF808, MAPK10, SLC36A4, SLK, LUC7L3, LONP2, RAB27A, CNKSR2, L3MBTL3, SIM2, EPHA7, ZNF273, MICAL1, ERBB4, SLC25A37, YJEFN3, MAPK6, ALDH1A1, F9, PLCXD2, GPR65, TXNDC16, PLEKHM3, ERG, OXR1, SLC4A7, SC5D, NDRG1, C18orf54, ARL8B, CYB5A, PALS1, NID2, DIPK1A, TWSG1, USP38, KCNJ15, CRY1, KLK4, INTS6, CORIN, ORC5, ATP11B, RC3H1, TENM2, ICE2, GNA12, ABCA10, RNF103-CHMP3, SYCP3, IGF1R, MRPL19, AKAP6, AGR3, NAT1, MGAT4D, C7orf57, NDFIP2, ATAD2, SLC38A11, SNX7, UNC80, LIPM, ARL5A, MAFB, SGK3, ACAD8, CERS6, PGM3, C5, PTPRR, AP1S2, MAP2K4, GGPS1, RAPGEF4, NRCAM, HSPA4, TTC21B, CAMKK2, CDC23, MAP6, WDR7, ANKRD22, ATE1, NSMAF, SLC38A4, PPM1E, PRKX, RBFOX1, NEK5, ABCG2, ZNF322, ITGAV, ZRANB1, PFKFB1, MED12L, RNF24, MEMO1, RBMXL1, FBXO21, ZNF253, PRSS12, HIPK2, GPRC5B, TOR1AIP1, C8orf44-SGK3, TRIM33, BMPR2, ZNF525, LAMA3, DOCK2, PDE6A, GNPTAB, ZNF652, FBXW11, RPF1, DPYSL3, UBE3A, POU5F1, JMJD1C, ZCRB1, WDR41, RBMS3, UBE2E2, KPNA3, ANKRD44, WDFY2, KCNG3, SLC30A9, PARG, MTMR2, SORBS2, CALD1, GPCPD1, MTREX, MEAF6, SMN2, THRB, NRXN3, RELN, RGPD8, TAF1D, GPC3, SMURF2, PLCH1, HNRNPA1L2, APPBP2, MPDZ, SEC11C, INTS10, SLC43A1, HSPA12A, HACD2, COPRS, SPRED1, MTHFD1L, BZW2, CKAP2, ABL1, YARS2, CEP350, PUDP, PCTP, TRIB2, FECH, HERC6, PPFIBP1, KCNIP1, RPS6KA3, VLDLR, TMCC3, CADM2, SLC45A2, LURAP1L, RGPD5, LEPR, CRIM1, TMPRSS2, CXADR, GOLGA4, CSGALNACT1, C1orf21, BBS4, HECW2, FAM153A, SERPINE2, VPS13A, CLGN, ATXN2, POTEB, FMNL2, IL3RA, TTC12, ZNF568, ADCY10, CDC42EP3, ZDHHC21, NXPE3, UNC13B, TUT7, ABCA5, PHACTR2, RHOU, CSF1R, MLPH, FAM110B, CERT1, ZNF563, VMP1, POTEE, NAF1, GLIS3, CDC42BPA, SLC2A5, PCF11, HSD17B11, TDRD9, SLC5A4, RNF141, UGDH, FZD8, ZNF615, PHF20L1, TSPAN13, ZBTB1, KIF5C, GPM6B, MFN1, SCRG1, TBX15, ZNF841, C9orf152, TNFAIP3, NCOR1, DDX1, PKP1, PUM2, SLC24A2, POP1, CLDN14, ACADL, CFAP91, CNDP2, THSD4, GCFC2, DYTN, SPECC1L, ARHGAP18, RDX, PHLDB2, RGS7, ELL2, CCNYL1, ZNF610, UACA, EIF4E, MBTPS2, KLF6, MOGAT2, CCSAP, CCSER1, SHLD1, PHF6, CRISP2, SLC44A5, REEP3, TRAF5, NAP1L5, ENPP3, SERTAD2, FASTKD2, TAX1BP1, ADAMTSL1, SNRPN, CHSY1, ERRFI1, MBOAT2, STK39, INPP4B, SLC8A3, KLHL31, NR2F2, ZNF83, SETD7, SKIDA1, LCP1, MCTP2, PSMD5, SPDYA, PHF8, TOX3, DIRAS2, CASD1, FCHO2, ITGB1, MAP9, IER3IP1, FAT1, RAPGEF2, SYNPO2, ADAM2, UGT2B28, DYNC1I1, ANKH, DNAH5, ZNF613, MGAT4C, IDH1, ATP6V1C1, PLA2G4E, TBC1D32, ZNF765-ZNF761, ZNF649, EGLN3, SERPINE3, MAF, RCOR3, GPATCH2L, GNAI1, MYBPC1, GLUD1, NETO2, ACSL3, ZNF813, PM20D2, ATL1, ADAMTS12, CACNG4, BANK1, FAM53B, PPM1B, EFR3A, GRK3, IFRD1, MEGF9, NR1I2, SMN1, SERF1A, PPP4R4, ZNF518B, ANKRD29, NFIB, ZBTB16, GALNT17, SLC2A12, MYH15, NEK3, GHR, NT5DC3, CALM2, ATF6, NAMPT, SLC39A10, ATXN10, BLM, ACSM1, MPZL1, STK17B, DSG1, ARHGAP5, PREP, TNFRSF10B, MALT1, FBXL5, AKR1D1, THUMPD1, SLC26A5, HERC4, RAMP1, WWC1, PPP3CC, UAP1, MTUS1, RHOBTB1, ABCC2, NUDT11, POTEF, FAM177A1, TUNAR, MPC2, AZGP1, FBXL3, SERF1B, AFTPH, RHOBTB3, ARSG, ERAP2, SLC45A3, SEMA3C, SMAP1, CXCL13, ITGA1, ZNF22, LRATD1, SIRAL1, SETDB2, TCAF1, XRCC5, SPOCK1, RANBP2, SCOC, GREM2, CTNNB1, PLEKHF2, USP43, POTEI, TBXAS1, KCNAB1, MYO1E, PIKFYVE, SUGCT, CLDN10, CHPT1, KIAA0232, RAB13, WDFY1, MCOLN2, RPS6KA2, WLS, SYT6, ANK2, CYB5R4, SDCBP, INIP, PLPP4, MAP3K5, MAP3K20, USP53, ABCC4, TNR, RPL31, SPSB1, BET1, RGPD6, THSD7A, TCAF2, ATP6V1D, HMGCR, KCTD9, CENPN, LIMS1, SMARCA1, PPP3CA, KLHL20, TRAF1, DNER, SNX13, SPOCK3, PYURF, PRKAR1A, TSC22D1, PLPP1
Column: Supplemental_Table_S4.xlsx-Sheet2-Gene_Name

Genes (522): FOXP1, PDLIM5, USP34, NCAPD3, RALY, DYRK1A, HLCS, BICDL1, GLIS3, DIP2B, SLC60A1, PLCB1, MME, MKRN1, SND1, VPS13B, ARID5B, FARP1, ZFAND3, HELZ, NBAS, ATP6V0A2, MPDZ, KCNN2, OSBPL9, TOM1L2, AMD1, RTN1, GRAMD2B, OGDH, SIK3, CACNA2D1, EFR3A, PDE8B, ZFAT, CADPS2, PCNX4, MLPH, ARHGEF7, MPHOSPH9, MAPK8, UBE2E1, DMXL1, ROR1, ATXN2, SORBS2, ARIH1, HERC3, GULP1, AFDN, PRRC2B, TFCP2, CTNND1, PPM1E, ATP2C1, TAOK1, NCOR1, SCAPER, PARD3, SREBF2, TMTC2, ASTN2, LRCH1, ERRFI1, PIKFYVE, INTS6, ARHGEF37, LSS, TEAD1, PTPN3, NRXN3, TMCC3, ZBTB20, PTPRN2, GREB1, BAIAP2L1, RBM6, CYTH1, IDH1, ZSWIM6, ARHGAP28, DOP1B, RHPN2, NCOA2, FOXJ3, DIP2C, NFIB, WAC, USP25, NKX3-1, AP1S3, VAV2, CRTC1, ZHX2, CERS6, GBF1, ASAP1, CDC42SE2, ERG, DLG2, TMEM178B, SCD, TOM1L1, WDFY3, ADARB1, PARD3B, IMMP2L, FAM222B, ZNF385B, EXOC6B, PRKAG2, PPM1B, PPP1R12B, STK39, JMJD1C, CPNE4, SLC25A37, GATAD2B, PLCB4, R3HDM2, RERG, PLEKHA7, ZMYND8, SPON2, MTHFD1L, PDCD4, DCAF6, USP54, ANKRD17, ATP8A2, LRRFIP2, MCTP2, IL1R1, SF1, PPP6R3, SLC45A3, SIPA1L3, ANKS1B, HOMER2, NSD2, PHF21B, RREB1, VPS13A, KMT5B, PICALM, ARMH3, PRUNE2, TLN2, GNAQ, SMARCC1, MAP2K4, SCAF8, TMPRSS2, ARID4B, PI4KA, GNB1, COBLL1, FSTL4, SPOCK1, SEPTIN9, KLK2, HMGXB3, ABL1, EXOC4, PCCA, IP6K1, RNF130, PTPRJ, FAM110B, ZBTB16, CHSY1, GALNT7, NEDD4L, SRRM3, RNF38, S100Z, PPP3CA, GOLPH3, ELF2, DLGAP1, NPEPPS, ATP8A1, MBOAT2, PATJ, DNAJC5, KIAA0232, CTBP1, CADPS, GFPT1, MID1, NFIA, NIPBL, DENND4C, RABEP1, NECTIN3, SPDEF, HACD2, DOCK4, ZNF615, SH3RF1, RAB3B, ARHGAP8, UTRN, LEF1, GOLM1, VPS53, CUL3, ST6GAL1, LRBA, WWC1, CD2AP, CSE1L, SFXN5, NLK, RFPL2, SRSF4, LRIG1, MYCBP2, TCF12, CHPT1, TTC3, ENAH, PHLDB2, ACSL3, SSH2, TRPM8, MLXIP, MAGI2, UBE2E2, KAT6B, SETD2, PCBP3, CUX2, RABGAP1, WDR70, KCNMA1, SNX25, KDM2A, FAM13A, SLC25A13, DHRS3, RAB20, FGD4, MKLN1, DHCR24, GSK3B, CDYL2, UBE2R2, CBFA2T2, UTY, RALGPS2, TRIM44, ABCC4, GRHL2, SNED1, ZNF827, LIMCH1, AKT3, ZNF83, UBE3C, TMEM135, ERBIN, BPTF, KAZN, HECTD4, PIAS1, MAPK10, ERGIC1, CACNA1C, PIP5K1A, PAPSS1, PUM1, CACNA1B, AR, SCMH1, IRS2, IGF1R, MACROD2, ARID1B, SHANK2, UBE2H, APBB2, SIM2, ARHGAP32, GPCPD1, NSD1, DOCK1, CTBP2, MED13L, LDLRAD3, N4BP2L2, TBC1D16, NDRG1, ELK4, ZFHX3, GLUD1, MAPKAP1, KCTD1, CPAMD8, ZNF407, TMEFF2, ZNF462, KIF5C, NCALD, PACS1, ARFGEF2, SSBP3, ELAPOR1, GOLGA4, VMP1, KIAA1217, NF1, AUTS2, SLC22A3, ARHGAP6, MYO5B, NEBL, MYO9A, ARL15, ZNF350, SASH1, CASZ1, SDK1, PDE9A, RIMBP2, PDE4D, PUM2, TPM4, TTC6, PAXBP1, CDK13, REEP3, FHOD3, SRPK2, ARHGEF38, LRRFIP1, ZNF577, CUX1, MYRIP, BAIAP2, ABHD2, MBD5, FAM219A, PDZRN3, LIFR, ZNF638, COG5, CTNNB1, MARK2, FTO, AGAP1, STK3, BRD4, USP47, TMCC1, ELL2, LIMS1, CTDSPL, NFIX, ACSL1, FAF1, RNF157, ADARB2, C1orf21, MSI2, PPM1H, ACP3, FSTL1, HERC4, TRIO, NAALADL2, ARFGEF3, SLC35F2, PBX3, WASHC2A, STEAP2, RBM47, ZNF609, ECHDC2, TAF15, BICD1, TM9SF3, BCL2L1, KATNIP, ARHGEF12, MTCL2, PTPRM, CGNL1, TMEM181, LCOR, CPEB4, NNMT, RERE, SLC37A1, KMT2C, DIAPH1, ZCCHC7, CHD6, ARGLU1, CCNL1, LNX1, ACACA, FHIT, GMDS, FAM193A, CSGALNACT1, UNC79, CLEC16A, SMS, HIVEP3, BMPR1B, VTI1A, GTF2IRD1, MYO1D, RASSF3, PRKCH, PMEPA1, SPECC1L, EIF4G3, SLC44A5, NBEA, SBF2, BMPR1A, MAP4K3, PLEKHB2, FGF13, SLC22A23, UNC13B, CDKAL1, EGFR, ANKRD10, GPHN, SPIDR, GUCY1A1, RIMS2, BRWD1, MAML3, TSC22D1, GNAS, LPP, SLC38A11, EVA1C, CMTM4, WNK2, LARP4B, PNPLA7, DHRSX, CLIC4, RALGAPA2, KDM6A, SLC35F3, TXNDC16, EXOC7, GALK2, FNIP2, PLPP1, PACSIN2, MBP, PXDN, PTPN9, HIPK2, TAOK3, NKTR, GLG1, RBM33, CFAP69, SCARB1, CAMKK2, SMOC2, PRKCA, CTNND2, EXOC6, PRKD1, LUC7L2, FKBP5, ZNF761, NFAT5, SHROOM3, MRTFA, KANSL1, AGPAT3, SYNRG, NEK6, DLG1, TUT7, MED27, BTBD9, STAU1, CACNA1D, AFF3, AFF4, ZNF432, HDAC4, PPP1R13B, TRAPPC9, LDLR, KCNH8, NXN, CAPZB, ASH1L, AFF1, ANK3, FOXO3, MAST4, ARHGAP26, FBXW11, WDR37, BRAF, AHCYL2, CSNK1A1, DENND1A, TPD52, ANKH, SRRM4, CDK19, MEGF9, CHD2, ZC3HAV1, PTK2, CHKA, PPP1CB, ERN1
Column: Supplemental_Table_S4.xlsx-Sheet4-SP8-vs-SP4

Genes (497): CTNND2, PRKCA, ARHGEF7, PLCB1, ERBIN, PPM1E, GBF1, RPL23, CANX, SLC35F2, ATXN2, RPL4, GALK2, ARFGEF3, RASSF3, RPL39, SBF2, DHCR24, CUL3, NECTIN3, SSBP3, ELF2, TEAD1, CTDSPL, RPS12, LUC7L2, EHF, KMT5B, PXDN, RPS24, AFF4, TMCC1, NPY, ZBTB20, ARID1B, MSI2, RACK1, FGF13, CKB, PLCB4, KLK4, EXOC4, SCD, FAF1, VMP1, SLC26A2, SORBS2, RAB4A, SCARB1, CTNNB1, HOMER2, VPS53, AGAP1, UNC79, RERE, LIFR, FAU, NLK, RPL9, GNAS, SF1, ADARB2, FAM219A, EIF4G3, UBE2E2, GREB1, N4BP2L2, RPL13, RPS28, YWHAE, PACS1, ARHGAP8, RPL24, CREB3L4, CDK19, PUM1, ARHGAP28, CLIC4, MAML3, SLC35F3, BCL2L1, VPS13B, PATJ, LRCH1, CHD2, DCAF6, KIAA0232, GRAMD2B, EFR3A, ARHGAP6, LARP4B, CD63, ZNF615, STEAP4, RPL7A, MTDH, GALNT7, HSP90AB1, C1orf21, RALY, SF3B2, SEC14L1, RPL37, TTC3, SLC22A23, PTPRJ, ZNF577, IGF1R, RPS3, ZBTB16, GLUD1, SRPK2, ERRFI1, ABL1, PLPP5, REEP3, CHD6, FAM110B, AMD1, WWC1, ARID4B, RPS16, PPP3CA, IRS2, BICD1, TSC22D1, CACNA1B, CAST, MBP, PTPRM, GULP1, CTNND1, VAV2, DMXL1, FHOD3, RPL32, SHROOM3, IMMP2L, RPL23A, PIAS1, ZFAT, IL1R1, ANKRD17, MED13L, NNMT, NCOR1, RFPL2, NFAT5, EEF1G, FBXW11, TMEFF2, RAB3B, HERC4, ZNF609, RPL18, PDLIM5, SMOC2, BTBD9, RABGAP1, TM9SF3, RTN3, TTC6, EEF1A1, MTHFD1L, ARGLU1, RPL27, CASZ1, MARK2, RPS2, SLC25A37, UTRN, SPIDR, GFPT1, RPL15, ATRX, MKLN1, RBM47, GOLPH3, RALGAPA2, GCC2, PRKAG2, PHLDB2, ZNF385B, RPS17, FOXJ3, CHKA, DOP1B, FHIT, MCTP2, PDE8B, MME, TAOK3, RPL41, SPON2, SASH1, ACTG1, RPL26, MACROD2, KRT8, CSGALNACT1, SPCS2, ZCCHC7, STEAP1, SLC25A6, SQLE, CADPS2, PRKCH, KCNN2, LNX1, SIM2, RPL3, ZNF761, LSS, SEPTIN9, HSP90B1, BPTF, HSP90AA1, PRRC2B, ARHGAP32, AHCYL2, TBC1D16, ANKRD10, KCNMA1, CUX2, BAIAP2L1, ARID5B, MID1, LRIG1, AUTS2, TMEM181, DYRK1A, EPCAM, RPL36, PACSIN2, GNB1, TFCP2, PTPRN2, ZNF638, RPS20, FGD4, RPS3A, PCCA, NDRG1, RPS4X, WAC, YWHAZ, CRISP3, UBE3C, ACACA, RPS27, ZMYND8, DIP2B, TMEM178B, PNPLA7, LDLR, ANKH, PDZRN3, KAZN, SH3RF1, RNF157, PLPP1, STAU1, RPS14, COG5, STK3, SSH2, TAF15, SIPA1L3, RPN2, MYO1D, ANKS1B, ANK3, ELL2, AFF1, FOXO3, PTPN9, CBFA2T2, ACSL3, UBC, ARHGAP26, RPL13A, AFDN, TRIM44, DENND4C, MAPK10, GNAQ, RPL37A, GPCPD1, SPOCK1, RPL18A, LMAN1, PICALM, DSTN, NBEA, WNK2, PSMD8, CHSY1, HACD2, NACA, HIVEP3, CAPZB, USO1, LIMS1, KMT2C, PHF21B, SLC37A1, MAST4, GOLGA4, LDLRAD3, COBLL1, TMED3, RAB20, ZFAND3, KDM2A, SNX25, RPS23, SEC62, RERG, FKBP5, TPM1, CYTH1, HSPD1, EXOC6, SMS, MED27, BMPR1B, PPP1R12B, JMJD1C, CALR, SCMH1, ZC3HAV1, TPD52, ZFHX3, NFIB, NCAPD3, NEDD4L, UNC13B, ARIH1, ADARB1, RPL21, RPLP1, RTN1, RPL14, BAIAP2, DLG1, ERG, INSIG1, HECTD4, KRT18, LRRFIP1, RPL11, KANSL1, CERS6, AKT3, RPS11, PPM1B, RPL22, WDR37, PRUNE2, RIMS2, GMDS, CPNE4, DNAJC5, DLGAP1, DLG2, CXADR, RPL17, HSPA5, RPSA, MLEC, PPP6R3, RPS9, DDX17, ZNF652, STK39, MAGI2, ASH1L, SLC45A3, SLC38A11, ITGB1, TXNDC16, STEAP2, ACP3, FOXP1, HDAC4, VCP, CSNK1A1, TRAPPC9, JUND, PDE4D, SND1, RPL35A, PPM1H, MLPH, MBOAT2, HIPK2, FAM222B, RIMBP2, CHPT1, SPECC1L, TRPM8, ELK4, PDE9A, NECTIN2, EVA1C, RPS6, KDM6A, HMGXB3, DENND1A, TMCC3, CTBP2, KCNH8, SRSF4, TMBIM6, SLC39A7, S100Z, RBM39, ZNF827, USP33, PDIA3, ZNF407, KLK2, PPP1R13B, PIKFYVE, RPL35, NFIX, CACNA2D1, BRD4, RHOBTB3, TM9SF2, LEF1, ZNF462, P4HB, RPL6, SLC22A3, AFF3, PBX3, ZNF350, ERN1, ASTN2, FARP1, SPDEF, LPP, SHANK2, PPP1CB, FSTL1, PRXL2A, CADPS, FSTL4, SLC39A6, ZHX2, SDK1, SLC25A13, KIAA1217, CD9, TLN2, PMEPA1, RPS27A, GRHL2, CFAP69, MTARC1, GLIS3, CPAMD8, TRIO, TUT7, LRRFIP2, PTMA, SERINC3, CCND1, ABHD2, HNRNPA2B1, ERGIC1, IDH1, RPLP0, RPL34, RPS18, ODC1, CDYL2, NKX3-1, AGR2, NF1, GPHN, GUCY1A1, PDCD4, CUX1, NCOA2, CORO1B, AR, BRAF, NRXN3, RPL10, ABCC4, NUCKS1, MRTFA, GNAI1, RPL10A, SMARCC1
Column: Supplemental_Table_S4.xlsx-Sheet4-SP8_14-vs-SP4_13

Genes (114): ADARB1, FKBP5, GUCY1A1, RPL36A, SLC45A3, SLC39A6, ACP3, SMS, LIFR, TM9SF3, MAST4, ACTG1, FGD4, MME, HIPK2, ELK4, JUND, KRT18, TMBIM6, CFAP69, NKX3-1, PIAS1, REEP3, IRS2, RTN3, LSS, SLC35F2, ODC1, AMD1, PDZRN3, ACTB, GNB1, CPEB4, TPD52, RBM47, PLPP1, NCAPD3, ELL2, FSTL4, CSNK1A1, ARID5B, TMEFF2, KLK2, CHKA, GPCPD1, HACD2, HOMER2, CALR, TAF15, PDLIM5, PPP1CB, AFDN, GOLPH3, GNAQ, SIM2, PPM1B, SCD, DHCR24, SLC38A11, ZBTB20, IGF1R, FOXO3, ARGLU1, TAOK3, LIMS1, ACACA, SLC25A37, TSC22D1, C1orf21, CHPT1, SPDEF, HNRNPA2B1, GULP1, ENAH, ANKRD10, STEAP1, NDRG1, GRHL2, RPLP0, SLC35F3, PRUNE2, SF1, ANK3, ERRFI1, ABHD2, IDH1, CKB, TBC1D8, SEC62, LRRFIP2, RPL18A, PABPC1, DDX17, SPCS2, RPL13A, PDE9A, CTNND1, PPP3CA, RPL41, RPL3, RPS6, SRSF4, CADPS2, GNAS, RPL10, ZNF615, ACSL3, FOS, RPL32, NECTIN3, STEAP2, ZNF385B, CRISP3, UBC
Column: Supplemental_Table_S4.xlsx-Sheet6-Gene

Paper: PMC12315708
